Paper: PMC10734772
Source: Rummagene, which extracts columns of genes from supplementary tables. Genes are given as human symbols even where the study used another organism, and not in the table's order.

Column: turkjchem-46-1-86.nxml--COMPD
Caption: Values of synthesized molecules related to target proteins5BRAFTCF7L2BCR/ABL fusionCTNNB1Catenin beta-16ACKR3CPT1BCPT1A7SLC6A78RAF1910CPT2imatinibSYKABL1KIT
Genes (12): ABL1, ACKR3, BRAF, CPT1A, CPT1B, CPT2, CTNNB1, KIT, RAF1, SLC6A7, SYK, TCF7L2
